Paper: PMC7226087
Source: Rummagene, which extracts columns of genes from supplementary tables. Genes are given as human symbols even where the study used another organism, and not in the table's order.

Column: biomolecules-10-00624.nxml--Human
Caption: these protein subunits have homologs in the yeast OST complex [20] as shown in **Table 1**  OST subunits and their functions across three domains of lifeOST-B complexSTT3BOST4MAGT1|N33/TUSC3TMEM258RPN1DAD1OST48RPN2
Genes (9): DAD1, DDOST, KRTCAP2, OST4, OSTC, RPN1, RPN2, STT3A, TMEM258

Column: biomolecules-10-00624.nxml--Function
Genes (7): DAD1, DDOST, OST4, RPN1, RPN2, STT3B, TMEM258
